Paper: PMC5573731
Source: Rummagene, which extracts columns of genes from supplementary tables. Genes are given as human symbols even where the study used another organism, and not in the table's order.

Column: DataSheet1.XLSX-Supplementary_Table_S4-Symbol
Caption: the 2−ΔΔCt method (Livak and Schmittgen, 2001). All primers are described in Supplementary Tables **S8**  Click here for additional data file
Genes (229): AARS2 ABCC9 ABI2 ACSL1 ADA ADORA2A AFF1 AGO3 ALAS1 ALDH1A3 ALDH6A1 ALOX5 AMOT ANGPTL4 ANXA1 AREL1 ARHGAP17 ARHGAP25 ASB5 ASS1 ATPAF2 BARD1 BAZ1B BCL2L1 BIRC2 BLNK BOC BRPF1 BTRC C17orf75 C1QBP C1QTNF6 CCDC167 CCND1 CCNF CEP128 CHIC2 CLEC3B CLIC3 CLK1 CMPK2 CNMD CNRIP1 COX16 CRCP CREM CXCL8 DDHD1 DDX17 DDX52 DENND5B DEPDC1 DERA DGKZ DLL1 DNAJA1 DNAJC11 DROSHA EFHD2 ELAC2 ELL ENPP4 EPB42 EPHA7 ERCC6 ESCO2 EVI2A F13A1 FAABTP FAAH FAM20B FCHSD2 GEM GINS1 GJA1 GLE1 GLT8D1 GORASP1 GTF2H4 HBB HHIPL1 HMBS HMGN1 HMGN3 HOMER3 HSPA8 IFT56 IFT88 IKBKB IL13RA1 IMPA2 INTS1 IRF4 ISY1 JMJD6 KCNC1 KIN KLHL3 KLHL6 KRT20 L3MBTL2 LBH LGALS3 LRRC28 LRRC59 LYN MAF MAP1LC3A MAPK13 MCCC1 MED14 MED16 MOCS2 MPST MTR MX1 MYO19 NCBP1 NDEL1 NDUFS4 NHSL2 NIT2 NUDC NUP188 NUS1 OCRL ORAI2 P2RY6 PAM PCBD1 PDCD7 PDK4 PEX6 PHC1 PHF11 PIK3CD PINK1 PKNOX1 PLAU PLCB2 PLSCR1 POFUT3 POLR3H PPIL2 PRPF38A PRR5 PTPRJ PWP1 PYGB RAD17 RALA RALGAPB RBM39 RBM5 RFK RGS1 RGS3 RGS4 RHBDF1 RIPOR2 RNF213 RPA2 RSRC2 RUNX1T1 RXFP1 SAMSN1 SDHD SEC22C SEH1L SERPINH1 SH3GL1 SH3GLB2 SLA SLC2A12 SLC39A11 SLC40A1 SLC41A1 SLC7A6OS SLC9A6 SLCO2B1 SMYD5 SNAP47 SNTA1 SNTB1 SOAT1 SOX18 ST3GAL1 STX6 TADA2A TBX3 TCF7L2 TCIM TEAD4 TENT2 TGM3 THSD7A TIPE1 TMEM11 TMEM123 TMEM150C TMEM220 TMTC4 TNFRSF11A TPRA1 TRA2A TRDMT1 TRIB2 TRIM37 TRMT6 TRMT61B TRRAP TSC1 TSEN54 TSPAN14 TWIST2 TYRO3 VIPAS39 WSCD2 WT1 XBP1 XRCC3 ZAP70 ZBTB48 ZCCHC2 ZDHHC4 ZFAND1 ZFP91 ZNF207 ZRSR2

Column: DataSheet1.XLSX-Supplementary_Table_S5-Unnamed_2
Caption: the 2−ΔΔCt method (Livak and Schmittgen, 2001). All primers are described in Supplementary Tables **S8**  Click here for additional data file
Genes (135): AARS2 ACSL1 AFF1 AGO3 ALAS1 ALDH1A3 AMOT ANXA1 AREL1 ARHGAP17 ARHGAP25 ASB5 ATPAF2 BAZ1B BCL2L1 BLNK BOC BRPF1 CCDC167 CCND1 CCNF CHIC2 CLEC3B CNMD CNRIP1 CRCP DDHD1 DDX17 DDX52 DEPDC1 DGKZ DLL1 DNAJA1 DNAJC11 DROSHA ELL EPB42 ERCC6 F13A1 FAAH FCHSD2 GEM GINS1 GJA1 GLE1 HHIPL1 HMGN3 HOMER3 HSPA8 IKBKB IL13RA1 IMPA2 INTS1 JMJD6 KLHL3 KLHL6 KRT20 L3MBTL2 LBH LRMDA LRRC28 LYN MAP1LC3A MCCC1 MED14 MED16 MPST MTR NCBP1 NUDC NUP188 NUS1 OCRL PAM PEX6 PHC1 PIK3CD PINK1 PKNOX1 PLAU PLCB2 POFUT3 PPIL2 PRPF38A PRR5 PTPRJ PWP1 PYGB RALA RALGAPB RBM39 RBM5 RGS1 RGS3 RIPOR2 RPA2 RUNX1T1 SAMSN1 SDHD SEC22C SERPINH1 SH3GL1 SH3GLB2 SLA SLC2A12 SLC39A11 SLC40A1 SLC41A1 SLC7A6OS SLC9A6 SNTB1 SOAT1 ST3GAL1 STX6 TADA2A TBX3 TEAD4 TGM3 TIPE1 TMEM123 TPRA1 TRA2A TRIM37 TRMT6 TRRAP TSC1 TSEN54 TSPAN14 TYRO3 VIPAS39 WSCD2 XBP1 XRCC3 ZDHHC4 ZFP91

Column: DataSheet1.XLSX-Supplementary_Table_S5-Unnamed_12
Caption: the 2−ΔΔCt method (Livak and Schmittgen, 2001). All primers are described in Supplementary Tables **S8**  Click here for additional data file
Genes (43): ABCC9 ABI2 ADORA2A ALDH6A1 ASS1 BAZ1B C17orf75 C1QTNF6 CEP128 CMPK2 COX16 CXCL8 DENND5B EPB42 EPHA7 GJA1 GLT8D1 HBB HMGN1 KCNC1 MAF MAPK13 MOCS2 MX1 MYO19 NDUFS4 PDCD7 PHF11 PYGB RNF213 SLCO2B1 SNTA1 SOX18 TENT2 THSD7A TMEM11 TMEM220 TRDMT1 TRIB2 WT1 ZAP70 ZCCHC2 ZNF207

Column: DataSheet1.XLSX-Supplementary_Table_S5-Unnamed_22
Caption: the 2−ΔΔCt method (Livak and Schmittgen, 2001). All primers are described in Supplementary Tables **S8**  Click here for additional data file
Genes (76): ADA ALAS1 ALOX5 ANGPTL4 ARHGAP17 BARD1 BOC BTRC C1QBP CCNF CLIC3 CLK1 CMPK2 CNMD CREM DERA DROSHA EFHD2 ELAC2 ENPP4 ESCO2 EVI2A FAABTP FAM20B FOS GEM GORASP1 GTF2H4 HMBS HMGN1 HMGN3 IFT56 IFT88 IRF4 KIN LGALS3 LRRC59 MBOAT2 NDEL1 NHSL2 NIT2 ORAI2 PCBD1 PDK4 POLR3H PRR5 PTPRJ RAD17 RFK RGS4 RHBDF1 RHOJ RSRC2 RXFP1 SDHD SEC22C SEH1L SLA SMYD5 SNAP47 SNTB1 SOAT1 TCF7L2 TCIM TENT2 TMEM123 TMEM150C TMTC4 TNFRSF11A TRMT61B TSEN54 TSPAN18 VIPAS39 WSCD2 ZBTB48 ZFAND1

Column: DataSheet1.XLSX-Supplementary_Table_S6-Unnamed_4
Caption: the 2−ΔΔCt method (Livak and Schmittgen, 2001). All primers are described in Supplementary Tables **S8**  Click here for additional data file
Genes (88): ABI2 ACSL1 ADA AFF1 AGO3 ALDH1A3 ANXA1 ARHGAP17 ASB5 BARD1 BAZ1B BIRC2 BOC BTRC CCDC167 CCNF CDK6 CENPV CNRIP1 CRCP CXCL8 DDX52 DDX55 DEPDC1 DGKZ DLL1 DNAJC11 DNAJC19 DROSHA ENPP4 EPB42 EPHA7 ERCC6 FAAH FAM20B GJA1 GORASP1 HBG1 HMBS HSPA8 IFT56 IRF4 ISY1 JMJD6 KLHL3 KLHL6 L3MBTL2 LBH LRRC59 LYN MOCS2 MTR OCRL ORAI2 P2RY6 PAM PIK3AP1 PINK1 PLAU PLSCR1 POLR3H PPIL2 PWP1 PYGB RALA RBM39 RFK RGS4 RUNX1T1 RXFP1 SAMSN1 SDC4 SLC40A1 SNTB1 SNX2 STX6 TMEM123 TNFRSF11A TPRA1 TRIM37 TRRAP UBAC1 VIPAS39 XRCC3 ZAP70 ZBTB48 ZFP91 ZRSR2

Column: DataSheet1.XLSX-Supplementary_Table_S7-Susceptible_birds_vs_Control
Caption: the 2−ΔΔCt method (Livak and Schmittgen, 2001). All primers are described in Supplementary Tables **S8**  Click here for additional data file
Genes (89): AARS2 AGO3 ALDH1A3 AMOT ANXA1 AREL1 ARHGAP17 BAZ1B BCL2L1 BLNK CCDC167 CCND1 CNMD CNRIP1 CRCP DDX17 DDX52 DEPDC1 DGKZ DLL1 DROSHA ELL ERCC6 F13A1 FCHSD2 GEM GINS1 GJA1 GLE1 HHIPL1 HMGN3 HOMER3 HSPA8 IKBKB IL13RA1 ISY1 JMJD6 KLHL3 KLHL6 LBH LRMDA LRRC28 LYN MAP1LC3A MED14 MED16 MTR NCBP1 NUDC NUP188 PEX6 PHC1 PIK3CD PINK1 PPIL2 PRR5 PTPRJ PWP1 PYGB RALGAPB RBM5 RGS1 SAMSN1 SDHD SEC22C SERPINH1 SH3GLB2 SLA SLC2A12 SLC39A11 SLC41A1 SLC9A6 SNTB1 TADA2A TBX3 TEAD4 TMEM123 TPRA1 TRA2A TRIM37 TRRAP TSC1 TSEN54 TSPAN14 VIPAS39 WSCD2 XBP1 XRCC3 ZFP91

Column: DataSheet1.XLSX-Supplementary_Table_S7-Resistant_birds_vs_Control
Caption: the 2−ΔΔCt method (Livak and Schmittgen, 2001). All primers are described in Supplementary Tables **S8**  Click here for additional data file
Genes (24): ABCC9 ASS1 C17orf75 CMPK2 CXCL8 EPHA7 GJA1 GLT8D1 KCNC1 MAF MAPK13 NDUFS4 PDCD7 SLCO2B1 SOX18 TENT2 THSD7A TMEM11 TMEM220 TRDMT1 TRIB2 WT1 ZCCHC2 ZNF207

Column: DataSheet1.XLSX-Supplementary_Table_S7-Susceptible_birds_vs_Resistant
Caption: the 2−ΔΔCt method (Livak and Schmittgen, 2001). All primers are described in Supplementary Tables **S8**  Click here for additional data file
Genes (47): ADA ALAS1 ALOX5 ANGPTL4 BARD1 BTRC C1QBP CLIC3 CMPK2 CNMD DERA ELAC2 FAABTP FAM20B GEM GORASP1 HMBS HMGN1 IRF4 LRRC59 NDEL1 ORAI2 PCBD1 POLR3H PRR5 PTPRJ RAD17 RFK RSRC2 RXFP1 SDHD SEC22C SEH1L SLA SNAP47 SNTB1 SOAT1 TCF7L2 TCIM TENT2 TMEM123 TMTC4 TNFRSF11A TSEN54 VIPAS39 WSCD2 ZBTB48

Column: DataSheet1.XLSX-Supplementary_Table_S8-Unnamed_1
Caption: the 2−ΔΔCt method (Livak and Schmittgen, 2001). All primers are described in Supplementary Tables **S8**  Click here for additional data file
Genes (9): GJA1 HSPA1A IRF4 LAMP1 LGALS1 LRRC59 PIK3CD TNFSF10 TRIM37
